Paper: PMC5470564
Source: Rummagene, which extracts columns of genes from supplementary tables. Genes are given as human symbols even where the study used another organism, and not in the table's order.

Column: autopsy-04-01045.nxml--Antigen_1
Caption: The morphological features (Figure 3), associated to the Immunohistochemical panel (**Table 1**)  – Immunohistochemical panelP53P63BerEp4CEAMOC-31P16CD138
Genes (4): CDKN2A, EPCAM, SDC1, TP53
